Paper: PMC12736457
Gene lists read by software from the paper's tables and supplementary files (Rummagene). Names were converted to human gene symbols, whatever the organism studied; row order is not kept.

Column: proteomes-13-00065.nxml-Table_2-Entry_Name_HUMAN
Genes (28): ACY1 ANXA2 ANXA5 APOA1 CLIC1 CNDP2 FKBP4 GALE GANAB HIBCH HINT1 HSPA5 KHSRP MVP MYDGF MYL6 NME2 PDIA3 PLEC PPIA RDX SEPTIN8 STIP1 TF UFC1 VASP VCL VDAC1

Column: proteomes-13-00065.nxml-Table_2-Gene_Name
Genes (50): ABHD14B ACAT2 ACY1 ANXA2 ANXA5 APRT ARFIP1 CAPZA2 CCT2 CCT5 CLIC1 CNDP2 ECHS1 EZR FKBP4 GALE GANAB GNB2 HIBCH HINT1 HNRNPH1 HSP90AB1 HSPA5 IMMT IVL KHSRP LYPLA1 MVP MYDGF MYL6 NME2 OGDH PDCD6IP PDIA3 PLEC PPIA PSMA3 PSMA6 PSMD14 S100A9 SEPTIN8 SERPINB3 SERPINB5 SOD2 STIP1 UFC1 VASP VCL VDAC1 YWHAE
